Paper: PMC3995856
Source: Rummagene, which extracts columns of genes from supplementary tables. Genes are given as human symbols even where the study used another organism, and not in the table's order.

Column: v1.xml-Table_1-Protein_ID
Genes (10): AKT1, BCL2L1, BCL2L11, BRAF, GAB2, IRS1, NCOA3, SERPINE1, TSC2, YAP1

Column: v1.xml-Table_1-Gene
Genes (18): AKT1, BCL2L1, BCL2L11, BRAF, CHEK1, CTNNB1, FGFR1, GAB2, IRS1, MTOR, NCOA3, RB1, RPS6KB1, SERPINE1, TSC2, WWTR1, YAP1, YWHAE
